Paper: PMC8933403
Gene lists read by software from the paper's tables and supplementary files (Rummagene). Names were converted to human gene symbols, whatever the organism studied; row order is not kept.

Column: 41598_2022_8100_MOESM8_ESM.xlsx-S7_DisGeNET-DisGeNET
Caption: our transcriptomic analysis identified several genes reported to be linked to nociceptive signaling (Tables **S7**)  Supplementary Information 8
Genes (77): ARL6IP1, PDK1, IL18R1, NMB, SLC17A7, TXNIP, CD79A, ABCB1, PDIA2, CCRL2, CXCL13, ESR2, APOE, ASIC3, SHANK2, STMN1, PENK, C5AR2, FGF18, CFI, TNF, SERPINA3, FPR1, S100B, PPP1R1A, C5AR1, CCR5, SRGN, PHLDA2, IL24, GAL3ST1, PVALB, IL1R1, P2RX6, S100A8, TNFRSF11B, PCSK1N, OPRK1, ALB, SOCS3, ADORA1, PRDM12, CXCL2, SLC12A3, ITGAM, ERN1, PEG10, HSD11B1, ADRA2C, CD163, KCNQ2, BCL6, LPAR3, S1PR3, CPEB1, KCNIP3, CHGA, ICAM1, LIF, KCNT1, LRG1, SLA, SPX, CDK5, JPT1, EREG, TGFBI, TLX3, ANXA1, LCTL, TMPRSS6, S100A9, RRAD, FOXC1, MMEL1, IL10, MAP3K8

Column: 41598_2022_8100_MOESM9_ESM.xlsx-S8_PainGenesdb-Unnamed_0
Caption: Supplementary Information 9
Genes (38): LRP3, PRLHR, IL1R1, ADORA1, OPRK1, CSF2RB, ESR2, TNF, SERPINA3, CTBS, CCR5, KCNIP3, ANXA1, KCNQ2, IL10, S1PR3, ADRA2C, BHLHE22, HOXB8, CCR7, MAP3K8, NPTX1, ABCB1, GRM4, IL33R, CRIP2, PRKAR1B, PENK, S100B, NTSR2, SLC6A6, APOE, SLC17A7, KCNT1, CDK5, GPR84, GLRA3, C5AR1

Column: 41598_2022_8100_MOESM10_ESM.xlsx-S9_GO_0007399-GO_0007399
Caption: Supplementary Information 10
Genes (33): FPR2, NGEF, LIF, MAL2, S100A8, PROX1, SLC7A11, PENK, ANXA1, SEMA6B, BHLHE22, C5AR1, HMGB2, FZD10, BCL6, FOXC1, LHX6, HAP1, COL4A1, HOXD10, PCDHB8, ATP8B1, ITGA1, AREG, DLL4, S100A9, TNFRSF8, RCAN1, RGS2, NRP2, PRDM1, NRP1, WNT2

Column: 41598_2022_8100_MOESM4_ESM.xlsx-S3_Significant_genes_only-Unnamed_0
Caption: significantly upregulated in donors with DPN versus 433 genes significantly downregulated (Fig. 1, Table **S3-5**)  Supplementary Information 4
Genes (591): ICAM1, MXD1, HERPUD1, NCF2, CD209, CEND1, IL6R, TMEM25, FOXRED2, MTTP, LILRA6, ZNHIT2, HOXD10, PNMA3, LRRC4B, ITGAM, TNFRSF10A, MTFR1L, JAKMIP1, FOSL2, FBXL15, MACC1, TRIM17, CRIP2, JPH3, KYNU, FPR2, RPL41, SNAPC2, MAP3K8, SIRPB2, ANKRD35, PLAC9, DEPP1, ITGA5, TMEM132E, PCDHB8, ERG, SLC25A22, EID2, SOBP, THEM6, ENPP3, C2CD4C, LRG1, GAL3ST1, INSC, LILRB2, DOK4, DOHH, TMPO, HCFC1R1, PROX1, FOXC1, SRPX2, RPL7, CDK5R2, DBNDD1, EDA2R, ABHD10, SLC17A7, GLRA3, GREM2, TNFRSF11B, PDK1, SLC26A2, ALDH4A1, BACH1, FBXL16, PHLDA2, CSPG5, TRARG1, IL1R2, CNTFR, SH2B3, CLEC2L, B3GNT4, IL33R, ARRDC3, RRAD, CR1, ACTL6B, SLC8A2, ADH1B, TGFBI, EMILIN2, ALDOC, ANKRD18A, HJURP, THEMIS2, HLA-DQA1, CXCL13, S100B, PRDM1, KRT4, PAFAH1B3, JPT1, ZNF665, NT5M, SHANK2, TRAM2, CHAC1, SPX, SDK2, MKX, BDH1, KCNJ11, MS4A6E, TNFAIP8, RAB26, TFAP2C, CDR2L, SPATA4, LILRB5, SLC11A1, VSTM2B, NPM2, PTK7, RFPL2, MYO1E, GSG1L, PCSK1N, GZMB, SERPINB8, CDKL4, INSYN1, SH3GL3, RBM12B, IL7R, LPAR3, TNFAIP3, GCAT, ISL2, BHLHE22, NTSR2, SPIRE2, C1QTNF2, LHX6, NPL, MTSS1, GOLGA7B, ADAMTS4, CCN5, ASIC3, PROC, PDE10A, MDFIC, RNF144B, CLEC5A, SLC22A14, RPRM, ABCB1, PENK, LIF, ADAMTS1, CD93, GPX2, BIRC7, RUSC1, C19orf81, GPR4, CHST8, RCAN1, WNT10B, ESR2, SLC45A1, HYAL3, CDK5, DNAJC5B, MSR1, EREG, SRD5A3, LAMP5, RPP25, GARIN5A, PEG10, SPTSSB, HPGD, COL16A1, NPTX1, PHOX2B, TLCD3B, TBL1Y, PPP1R1A, RAB3A, ABCC9, RAB6C, WNT2, PRR5L, DOCK2, IFI16, TLX3, EHBP1L1, MECOM, CDH4, RBFOX3, TMEM238L, SINHCAF, C6orf136, FNDC10, SRRM3, ARHGAP22, FIRRM, ITK, THOC3, NNMT, HSD11B1, PSD, MARCHF11, ETS2, PZP, BCOR, KCNH2, CASS4, MUC15, PLBD1, HLA-DRA, NRP2, RTN2, CIITA, FCRL5, LCTL, P2RX6, VMP1, CA12, CD28, CYP1B1, HMGB2, ADH1A, ACY3, PRLHR, ZFR2, BOK, TRNP1, S1PR3, LRRN1, COL26A1, SLC24A4, FKBP1B, RGS2, PRDM12, ROPN1L, CYSRT1, TAGLN3, CIMIP2A, LCN12, CATSPERB, ADCY3, ANKRD55, C1orf53, WIPF3, VSTM2L, NRP1, FAM171A1, BCAM, FAM174C, PRSS16, VWA5B2, MMEL1, GPR88, A2M, SLC25A38, CYTIP, PVALB, PLEKHB1, SEMA6B, DCN, FBLL1, ARL6IP1, TMEM59L, HAGHL, LINGO4, NTNG2, TUBB4B, C5AR2, FAM43B, SLC2A6, LY6H, NXNL2, GPX3, SURF2, FBXO2, COL23A1, NHLH1, ASPHD1, ZNF233, FZD10, SPOCD1, NABP1, SLC15A1, FBXO15, ELFN1, ZNF217, H4C8, SCRT1, FPR1, SNX32, EDN3, HAPLN2, NDUFB7, CFAP184, SLAMF8, CKB, SEPTIN4, GBP2, ADH1C, APOL4, CLEC2B, IL20RA, RPUSD1, FCER1G, DIAPH1, GPR37L1, NMB, FAM9A, FBXO27, SERPINA3, PPP1R3B, CHGA, GDAP1L1, CPLX1, ERN1, CSF2RB, RNF208, PARD6A, PDIA2, ANKRD28, CXCL3, CAMSAP3, SELP, ARHGDIG, FHDC1, SNCG, SFTPC, CPEB1, ST6GALNAC1, CEP55, FNDC9, VSTM2A, AGRN, TNF, NFIL3, ADORA1, TP53AIP1, C5AR1, IGFBP2, SUCNR1, NFKBIZ, LRFN1, KHDC1, BCAN, GALNT8, UAP1, SLC1A1, DAPP1, SP6, APOE, CELSR2, DSE, ZNF267, HSPB6, PI15, NRSN1, RAC3, SDR42E1, LAMA1, WWC1, MEI1, FGD5, CMKLR1, AMOTL1, DPYD, GIPC2, LILRB3, KNDC1, SIX4, PNMA8B, RANBP3L, SOCS3, GALNT15, NYAP1, FADS6, APOL3, TNFRSF8, PROCR, LIN7B, SLC10A4, GJA5, PANX2, TPD52L1, SLC12A1, CLEC7A, STUB1, CCR5, PLD6, CFI, C3orf80, IL24, IL12RB2, CTBS, CHADL, LRFN5, HHATL, IL1R1, PLAUR, SLC33A2, DAW1, WNT11, CRYGN, NLRP6, LGI3, KIAA0930, CDK2, SLC7A11, CKMT1A, JCHAIN, KLF3, HIPK4, CYS1, SLC35F3, INSM2, SYNDIG1, HILPDA, CCR7, GAS2L1, DNAJC22, MAL2, BCL6, STMN1, TMEM38A, SHF, PRKAR1B, PDZD7, ST3GAL1, SEZ6L2, CCRL2, ICAM2, SLC25A18, KCNIP3, FAM124B, SOHLH1, NGEF, GPRC5A, GPR84, PALM3, FYCO1, BRSK1, MICAL2, HAP1, ZNF526, GOLT1A, NDST2, NKAIN4, TOLLIP, KCNH8, MROH5, SCRT2, EPHB6, CD300LB, C1S, CARMIL2, SLC12A3, ITGA1, NID1, KCNQ2, RPS6KL1, CNTN6, GXYLT2, EMCN, TGM2, CACNG7, B4GALT1, GRM4, BEND2, TCEAL6, KCTD8, SRGN, ADGRD1, S100A9, KRT31, RASSF7, MUC19, NAMPT, UPK1A, SBK1, SLC6A6, LRP3, ZSCAN1, IFI6, FAM237A, FAM124A, PNMA6A, CKMT1B, CCN4, BTNL2, ATP8B1, OLFM2, SYT3, MICB, UQCC4, NR2E3, LYVE1, DENND6B, ADRA2C, RBP5, HMCN2, CXCL2, TBC1D2B, TPBGL, CYP2B6, PTPN22, KCNT1, ADGRE2, G6PC2, MYOM2, CTSC, SIGLEC9, KLHL6, CA14, BST1, GLIS3, TPRG1, CDCP1, FCGR2A, BEND5, CLIC2, ARL15, SLA, KCNJ8, TMPRSS6, KCNIP2, COL4A1, TXNIP, HOXB8, MYC, C4BPB, STEAP4, PIERCE1, FGF18, AREG, CD79A, NLGN3, F12, CDH9, NXF3, MMP15, APOLD1, CTSH, ISG15, RAP1GAP, PIP5KL1, ENTREP1, ACE2, ADGRA1, FSD1, FAP, OPRK1, DLL4, ANKRD34A, MET, SLC7A4, IL18R1, ASPNAT, KCNN1, S100A8, HNRNPA1, CFHR3, IL10, C5orf63, TTYH1, ALB, ANXA1, SHC2, LCNL1, SUSD2, EZR, PXDN, BOLA3, ARHGAP29, CGNL1, CRYBG1, REEP2, ENHO, TMEM151A, RNF152, JAG2, TENT5C, RTN4RL2, PAPSS2, CD163, IGLON5
